Paper: PMC11986189
Source: Rummagene, which extracts columns of genes from supplementary tables. Genes are given as human symbols even where the study used another organism, and not in the table's order.

Column: 9999723.f1.docx-0-Human_ADAM_gene
Genes (14): ADAM10 ADAM11 ADAM12 ADAM15 ADAM17 ADAM18 ADAM19 ADAM2 ADAM20 ADAM21 ADAM22 ADAM7 ADAM8 ADAM9
